Source: Rummagene, which extracts columns of genes from supplementary tables. Genes are given as human symbols even where the study used another organism, and not in the table's order.

Genes (11): PTGS1, PTGS2, HPGD, PTGER4, TBXA2R, PTGES, PTGR1, PLA2G4A, PTGES3, PTGES2, PLA2G7
Column: pbio.2005594.s016.xlsx-Fig3A_C-Unnamed_1
Caption: individual quantitative data presented in the figures of this paper can be found in **S1 Data**  (XLSX)  Click here for additional data file

Genes (7): PTGER2, PTGIR, TBXA2R, PTGER1, PTGDR2, PTGER4, PTGER3
Column: pbio.2005594.s016.xlsx-Fig3B-Mean_TPM_values_of_three_replicates_for_each_treatment
Caption: individual quantitative data presented in the figures of this paper can be found in **S1 Data**  (XLSX)  Click here for additional data file

Genes (23): BCL2L11, GADD45A, MCL1, GPX3, SOD1, PRDX4, NFE2L2, PRDX3, GSR, CAT, CALR, SOD2, GSTM3, GCLM, TNFSF10, HSP90AA1, PRDX1, BCL2L13, ERN1, GPX4, HSPA5, HSP90B1, SOD3
Column: pbio.2005594.s016.xlsx-Fig4A_B_C-Unnamed_1
Caption: individual quantitative data presented in the figures of this paper can be found in **S1 Data**  (XLSX)  Click here for additional data file

Genes (20): HOXA11, E2F8, MEIS1, FOXM1, GATA2, KLF9, CEBPB, ETS1, STAT3, PGR, TWIST1, NR2F2, ZBTB16, FOS, NR4A2, TFAP2C, FOXO1, WT1, EBF4, HAND2
Column: pbio.2005594.s016.xlsx-Fig_S2A-DSCtranscriptionfactor
Caption: individual quantitative data presented in the figures of this paper can be found in **S1 Data**  (XLSX)  Click here for additional data file

Genes (7): CEBPB, TBP, HOXA10, FOXO1, HOXA11, PGR, ZBTB16
Column: pbio.2005594.s016.xlsx-Fig_S2C-Target_Name
Caption: individual quantitative data presented in the figures of this paper can be found in **S1 Data**  (XLSX)  Click here for additional data file

Genes (18): GATA2, GPX3, HOXB2, EBF4, GALNT15, PTPRC, FOXO1, HOXA10, HOXD9, PDK4, CXCL12, FOXO3, MRGPRF, TBP, HOXA11, IGFBP3, ZBTB16, PGR
Column: pbio.2005594.s013.docx-0-Gene
Caption: primers for the same gene. Primer sets used in this study are listed in **S2 Table**  qPCR primers used in this study.(DOCX)  Click here for additional data file

Genes (8): PGR, HOXA10, HOXD9, GATA2, HOXB2, PTPRC, HOXA11, EBF4
Column: pbio.2005594.s012.xlsx-Sheet1-Unnamed_0
Caption: CD45, a marker of white blood cells, compared to RNA isolated from opossum spleen (**S1 Table**)  Assessment by qPCR of ESF markers on RNA isolated from M. domestica spleen tissue and on RNA isolated from two different layers in the Percoll density gradient on M. domestica uterine tissue.Values shown are fold enrichment relative to TATA Binding Protein (TBP) in each sample. ESF, endometrial stromal fibroblast(XLSX)  Click here for additional data file

Paper: PMC6108454
